Gene lists read by software from the paper's tables and supplementary files (Rummagene). Names were converted to human gene symbols, whatever the organism studied; row order is not kept.

Genes (21): CD5, CD226, CD4, KLRC1, CD27, KLRK1, TBX21, PTPRC, KLRG1, SDC1, TIGIT, CD274, IL7R, CD28, PDCD1, ICOS, B3GAT1, CCR7, CEACAM8, NCAM1, CD38
Column: mmc1.pdf-0-Unnamed_0; mmc2.pdf-48-Unnamed_0

Paper: PMC11228551
